Paper: PMC12132299
Source: Rummagene, which extracts columns of genes from supplementary tables. Genes are given as human symbols even where the study used another organism, and not in the table's order.

Column: media-1.pdf-11-NEFL
Genes (9): CHMP4A DKK4 F7 FCN3 HABP2 IL16 LILRA3 PENK SFN

Column: media-1.pdf-11-AHSG
Genes (9): ADGRD1 AGRP CCL16 CD5L INHBC MGP NMB PDE4C SIRT2

Column: media-1.pdf-11-TYMP
Genes (8): CFP DBNL G3BP2 PLOD2 PPBP RCAN3 REN TPD52L2

Column: media-1.pdf-11-VTN
Genes (9): ACP7 CD27 EIF1 HMOX1 NEFH PDLIM3 PRSS1 SELE SNX15

Column: media-1.pdf-11-C7
Genes (8): ARSK CCN3 LBP NECAP2 PAM RAD51C SLPI SNX3
